Source: Rummagene, which extracts columns of genes from supplementary tables. Genes are given as human symbols even where the study used another organism, and not in the table's order.

Genes (7): CPS1, CYP2B6, PAEP, SLC6A14, TFF1, TOX3, WIF1
Column: v1.xml-Table_3-Probe_Set

Genes (9): ADGRF5, DUSP4, FMO5, FOLR1, GPX2, IFI27, KRT6A, PSPH, TOX3
Column: v1.xml-Table_3-Probe_set

Paper: PMC4715555
